Paper: PMC12541070
Source: Rummagene, which extracts columns of genes from supplementary tables. Genes are given as human symbols even where the study used another organism, and not in the table's order.

Column: 41598_2025_Article_20382.nxml-Table_2-Metric
Genes (7): ARIH1 CS DBI MAP3K14 NMI PTPRU SI
